Source: Rummagene, which extracts columns of genes from supplementary tables. Genes are given as human symbols even where the study used another organism, and not in the table's order.

Genes (8): ALCAM CD34 CD53 CDH5 NT5E PROM1 THY1 VCAM1
Column: 13287_2015_Article_104.nxml--Antigen
Caption: °C for 30 minutes direct single- or multicolor immunofluorescent staining was performed with either **1**  Expression of cell surface antigens and secreted proteins in BS cells and BMSCsBS cellsCD34CD53CD73CD90CD105CD106CD133CD144CD166ALPFGFStro1

Paper: PMC4479225
